Paper: PMC4626143
Gene lists read by software from the paper's tables and supplementary files (Rummagene). Names were converted to human gene symbols, whatever the organism studied; row order is not kept.

Column: mmr-12-05-7358.nxml--Gene_symbol
Caption: were selected as specific DEGs of RVTE, including 18 up- and 4 downregulated genes (**Table I**)  Specific differentially expressed genes of recurrent VTENDUFA5HMGB1PSMA2TAX1BP1MBNL1IGFBP7ZC3H15ADRBK1RPS21ZFP36L2IGF2RCREG1RPL21RPS24RPS27DNAJA1ANXA1SRP9STAT6RPL36ATAF7ATP5O
Genes (22): STAT6 HMGB1 ANXA1 RPL21 IGF2R DNAJA1 MBNL1 ZFP36L2 PSMA2 ATP5PO RPS24 IGFBP7 RPS21 GRK2 NDUFA5 SRP9 TAX1BP1 ZC3H15 CREG1 RPS27 TAF7 RPL36A
